Source: Rummagene, which extracts columns of genes from supplementary tables. Genes are given as human symbols even where the study used another organism, and not in the table's order.

Genes (10): AKT1, CASP3, EGFR, ESR1, HIF1A, MMP9, NFKB1, PPARG, SRC, STAT3
Column: supplementary_file_3_table_s3_tfaf190.pdf-0-name; supplementary_file_3_table_s3_tfaf190.pdf-1-name; supplementary_file_tfaf190.pdf-2-name; supplementary_file_tfaf190.pdf-3-name

Paper: PMC12853306
